Source: Rummagene, which extracts columns of genes from supplementary tables. Genes are given as human symbols even where the study used another organism, and not in the table's order.

Genes (99): ABI3BP, ACTB, ACTG1, ADIPOQ, AMBP, ANXA1, ANXA11, ANXA2, ANXA7, APCS, BCAM, BGN, CALR, CAPNS1, CD44, CDH13, CILP, CMA1, COL12A1, COL15A1, COL18A1, COL1A1, COL1A2, COL2A1, COL3A1, COL4A1, COL4A2, COL6A1, COL6A2, COL6A3, COMP, CPA3, CSTB, CTSB, CTSZ, DAG1, DCN, DMD, DPT, EGFLAM, EMILIN2, ERBIN, F13A1, FBLN1, FBLN5, FBN1, FERMT2, FLNA, FLNC, FMOD, GLG1, GPC4, HDGF, HNRNPM, ICAM1, ILK, ITGA7, ITGAV, ITGB1, LAMA2, LAMA5, LAMB1, LAMB2, LAMC1, LGALS3, LTBP2, LUM, MFAP4, MFAP5, MFGE8, MMRN2, MYOC, NID1, OGN, P4HB, PAPLN, PARVA, PCOLCE, PECAM1, PLEC, PODN, POSTN, PPIB, PRG4, PRSS1, PSAP, PXN, RSU1, SERPINB1, SOD3, SPARCL1, TGFBI, THBS4, TIMP3, TINAGL1, TNC, TNXB, VASP, VWF
Column: ACEL-24-e70014-s001.xlsx-Sheet1-Unnamed_3

Genes (1046): ABHD14B, ABL1, ACAN, ACE2, ACP5, ACP6, ACVRL1, ACY1, ADA, ADA2, ADAM15, ADAM22, ADAM23, ADAM8, ADAMTS13, ADAMTS15, ADAMTS8, ADGRB3, ADGRE2, ADGRE5, ADGRG1, ADGRG2, ADM, AGER, AGRN, AGRP, AGXT, AHCY, AHSP, AIFM1, AK1, AKR1C4, ALCAM, ALDH1A1, ALDH3A1, ALPP, AMBN, AMBP, AMFR, AMN, AMY2A, AMY2B, ANGPT1, ANGPT2, ANGPTL1, ANGPTL2, ANGPTL3, ANGPTL4, ANKRD54, ANPEP, ANXA10, ANXA11, ANXA3, ANXA4, AOC1, APEX1, APLP1, APOH, APOM, APP, APRT, AREG, ARG1, ARHGEF12, ARNT, ARSA, ARSB, ART3, ATOX1, ATP5IF1, ATP5PO, ATP6V1F, ATXN10, AXL, AZU1, B4GALT1, B4GAT1, BACH1, BAG6, BAIAP2, BAMBI, BANK1, BCAM, BCAN, BCL2L11, BIN2, BLMH, BLVRB, BMP4, BMP6, BOC, BPIFB1, BRK1, BSG, BST1, BTC, BTN2A1, BTN3A2, C1QA, C2, C2CD2L, C4BPB, CA1, CA11, CA12, CA13, CA14, CA2, CA3, CA4, CA5A, CA6, CA9, CALB1, CALCA, CANT1, CAPG, CARHSP1, CASP1, CASP3, CASP8, CBLIF, CC2D1A, CCL11, CCL13, CCL16, CCL17, CCL18, CCL19, CCL2, CCL20, CCL21, CCL22, CCL23, CCL24, CCL25, CCL26, CCL3, CCL4, CCL5, CCL7, CCL8, CCN1, CCN2, CCN3, CCN5, CD109, CD160, CD163, CD164, CD177, CD1C, CD200, CD200R1, CD209, CD22, CD244, CD27, CD274, CD276, CD28, CD2AP, CD300C, CD300E, CD300LF, CD300LG, CD302, CD33, CD34, CD38, CD4, CD40, CD40LG, CD46, CD48, CD5, CD55, CD58, CD6, CD63, CD69, CD70, CD74, CD79B, CD83, CD84, CD99, CD99L2, CDC27, CDCP1, CDH1, CDH15, CDH17, CDH2, CDH3, CDH5, CDH6, CDHR2, CDHR5, CDON, CDSN, CEACAM21, CEACAM5, CEACAM8, CEBPB, CELA3A, CES1, CES2, CGA, CGREF1, CHGB, CHI3L1, CHIT1, CHL1, CHMP1A, CHRDL1, CHRDL2, CIAPIN1, CKAP4, CLC, CLEC10A, CLEC11A, CLEC14A, CLEC1A, CLEC1B, CLEC4A, CLEC4D, CLEC5A, CLEC7A, CLPP, CLSTN1, CLSTN2, CLUL1, CNDP1, CNPY4, CNTN1, CNTN2, CNTN3, CNTN4, CNTN5, CNTNAP2, COL18A1, COL4A1, COL6A3, COL9A1, COLEC12, COMT, CORO1A, COX5B, CPA1, CPB1, CPE, CPM, CPPED1, CPVL, CPXM1, CR2, CRACR2A, CRADD, CREG1, CRELD2, CRH, CRHBP, CRHR1, CRIM1, CRIP2, CRISP2, CRKL, CRLF1, CRNN, CRTAC1, CSF2RA, CSF3, CST3, CST5, CST6, CST7, CSTB, CTRB1, CTRC, CTSB, CTSC, CTSD, CTSF, CTSH, CTSL, CTSO, CTSS, CTSV, CX3CL1, CXADR, CXCL1, CXCL10, CXCL11, CXCL16, CXCL17, CXCL3, CXCL6, CXCL8, CXCL9, DAB2, DAG1, DARS1, DBI, DBNL, DCBLD2, DCN, DCTN6, DCTPP1, DCXR, DDAH1, DDC, DDR1, DECR1, DFFA, DIABLO, DKK1, DKK3, DKK4, DLK1, DLL1, DNAJA2, DNAJB1, DNER, DNMBP, DNPH1, DPEP1, DPEP2, DPP10, DPP6, DPP7, DPT, DPY30, DRAXIN, DRG2, DSC2, DSG2, DSG4, ECE1, EDA2R, EDAR, EDIL3, EFEMP1, EFNA1, EFNA4, EGF, EGLN1, EIF4EBP1, ELOA, ENG, ENO1, ENPP2, ENPP5, ENPP7, ENTPD2, ENTPD5, EPCAM, EPHA1, EPHA10, EPHA2, EPHB4, EPHB6, ERBB2, ERBB3, ERBB4, EREG, ESAM, ESM1, EZR, F11R, F2R, F3, F9, FABP1, FABP2, FABP4, FABP5, FABP9, FADD, FAM3B, FAM3C, FAS, FASLG, FBP1, FCAR, FCER2, FCN2, FCRL1, FCRL3, FCRL6, FETUB, FGF19, FGF5, FGFBP1, FGFR2, FGR, FHIT, FIS1, FKBP1B, FKBP4, FKBP5, FLRT2, FLT1, FLT3, FLT3LG, FLT4, FOLR1, FOLR2, FOLR3, FOSB, FOXO3, FRZB, FST, FSTL3, FUCA1, FURIN, FUS, FUT8, FXN, FXYD5, FYB1, GAL, GALNT2, GALNT3, GBP4, GCNT1, GDF15, GDNF, GFER, GFRA1, GFRA2, GFRA3, GGH, GGT1, GGT5, GH1, GLO1, GLOD4, GLRX, GNLY, GOLM2, GP1BA, GP2, GP6, GPA33, GPC1, GPC5, GPNMB, GPR37, GRAP2, GRPEL1, GSAP, GSTA1, GSTA3, GSTP1, GUCA2A, GUSB, GZMA, GZMB, GZMH, HARS1, HAVCR1, HAVCR2, HBEGF, HCLS1, HDGF, HEBP1, HEXIM1, HGF, HMOX1, HMOX2, HNMT, HNRNPK, HPGDS, HS3ST3B1, HSPA1A, HSPB1, HYAL1, HYOU1, ICAM1, ICAM2, ICAM4, ICAM5, IDUA, IFNGR1, IFNGR2, IFNLR1, IGF1R, IGF2R, IGFBP1, IGFBP3, IGFBP4, IGFBP7, IGFBPL1, IGSF3, IL10RB, IL12B, IL12RB1, IL13, IL13RA1, IL15, IL15RA, IL17A, IL17RA, IL17RB, IL18, IL18R1, IL18RAP, IL19, IL1A, IL1B, IL1R1, IL1R2, IL1RAP, IL1RN, IL20RA, IL2RA, IL32, IL33R, IL34, IL36R, IL3RA, IL4R, IL5RA, IL6, IL6ST, IL7, IL7R, ING1, INHBC, INPPL1, IQGAP2, IRAG2, IRAK1, ISLR2, ITGA11, ITGA6, ITGAM, ITGAV, ITGB1BP1, ITGB2, ITGB6, ITGB7, ITIH3, IVD, JAM2, KAZALD1, KDR, KEL, KIFBP, KIR2DL3, KIR3DL1, KIRREL2, KIT, KITLG, KLK1, KLK10, KLK11, KLK13, KLK14, KLK4, KLK6, KLK8, KLRB1, KLRD1, KRT18, KRT19, KRT5, KYAT1, KYNU, L1CAM, LAIR1, LAIR2, LAMA4, LAMP2, LAMP3, LAT, LAT2, LAYN, LBP, LBR, LCN2, LDLR, LEFTY2, LEP, LEPR, LGALS1, LGALS3, LGALS4, LGALS8, LGALS9, LGMN, LHB, LHPP, LIF, LIFR, LILRA2, LILRA5, LILRB1, LILRB2, LILRB4, LILRB5, LPCAT2, LPL, LPO, LRIG1, LRP11, LRPAP1, LRRC25, LSM1, LSP1, LTBP2, LTBP3, LTBR, LXN, LY6D, LY75, LY9, LYAR, LYN, MAD1L1, MAEA, MAGED1, MANF, MANSC1, MAP2K6, MAPK9, MARCO, MATN2, MATN3, MAVS, MAX, MB, MCFD2, MDGA1, MDK, MEGF9, MEP1B, MEPE, MERTK, MESD, MET, METAP1D, METAP2, MFAP3, MFAP5, MFGE8, MGLL, MGMT, MIA, MIF, MILR1, MITD1, MLN, MME, MMP1, MMP10, MMP12, MMP3, MMP7, MMP8, MMP9, MNDA, MOG, MPIG6B, MPO, MSLN, MSMB, MSR1, MSRA, MTPN, MUC13, NAAA, NADK, NBL1, NBN, NCAM1, NCAM2, NCF2, NCR1, NCS1, NDRG1, NDUFS6, NECTIN2, NECTIN4, NELL1, NID1, NID2, NINJ1, NME3, NMNAT1, NOMO1, NOS1, NOTCH1, NOTCH3, NPDC1, NPM1, NPPC, NPTXR, NPY, NRCAM, NRP1, NRP2, NT5E, NTRK2, NTRK3, NUB1, NUCB2, NUDC, NUDT5, OBP2B, ODAM, OGFR, OGN, OMD, OMG, OSCAR, OSM, OSMR, OXT, P4HB, PADI2, PADI4, PAEP, PAG1, PAK4, PAM, PAMR1, PARK7, PCDH1, PCDH17, PCOLCE, PCSK9, PDCD1, PDCD1LG2, PDCD5, PDCD6, PDGFA, PDGFB, PDGFRB, PDLIM7, PEAR1, PEBP1, PECAM1, PFDN2, PFKFB2, PGF, PGLYRP1, PHOSPHO1, PI3, PIGR, PIK3AP1, PIK3IP1, PILRA, PILRB, PKLR, PLA2G10, PLA2G15, PLA2G1B, PLA2G2A, PLAT, PLAU, PLAUR, PLIN3, PLPBP, PLTP, PLXDC1, PLXNB2, PLXNB3, PM20D1, PNLIPRP2, PODXL, PODXL2, POLR2F, PON3, PPCDC, PPIB, PPP1R12A, PPP1R2, PPP3R1, PPY, PRCP, PRDX1, PRDX3, PRDX5, PRDX6, PRELP, PRL, PROC, PRSS2, PRSS27, PRSS8, PRTG, PRTN3, PSG1, PSIP1, PSME1, PSME2, PSMG3, PSPN, PTH1R, PTN, PTPN1, PTPN6, PTPRF, PTPRM, PTPRN2, PTS, PVALB, PVR, QDPR, QPCT, RAB6A, RARRES1, RARRES2, RBKS, RBP2, RBP5, REG1B, REG3A, REG4, RELT, REN, RET, RETN, RGMA, RGMB, RHOC, RNASE3, ROBO1, ROBO2, ROR1, RP2, RRM2B, RSPO1, RSPO3, RTBDN, RTN4R, RWDD1, S100A11, S100A12, S100A16, S100A4, S100P, SAMD9L, SCAMP3, SCARA5, SCARB1, SCARB2, SCARF1, SCARF2, SCG2, SCG3, SCGB1A1, SCGB3A2, SCP2, SCRN1, SDC1, SDC4, SELE, SELPLG, SEMA3F, SEMA4C, SEMA7A, SERPINA11, SERPINA12, SERPINB1, SERPINB5, SERPINB6, SERPINB8, SERPINB9, SERPINE1, SEZ6L, SFRP1, SHMT1, SIAE, SIGLEC1, SIGLEC10, SIGLEC5, SIGLEC6, SIGLEC7, SIGLEC9, SIRPA, SIRPB1, SIRT2, SIRT5, SIT1, SKAP1, SKAP2, SLAMF6, SLAMF7, SLAMF8, SLC39A14, SLC39A5, SLIT2, SMOC2, SMPD1, SMPDL3A, SNAP23, SNAP29, SNCG, SNX9, SOD1, SOD2, SORCS2, SORD, SORT1, SOST, SPARC, SPARCL1, SPINK1, SPINK5, SPINK6, SPINT2, SPOCK1, SPON1, SPON2, SPP1, SPRY2, SRC, SRP14, SSB, SSC4D, SSC5D, ST3GAL1, ST6GAL1, STAMBP, STAT5B, STC1, STC2, STIP1, STK11, STK24, STX6, STX8, SULT1A1, SUMF2, SUSD1, SUSD2, TAFA5, TCL1A, TCL1B, TCN2, TDRKH, TEK, TFF1, TFF2, TFF3, TFPI2, TFRC, TGFA, TGFB1, TGFBI, TGFBR2, TGFBR3, TGM2, THBD, THBS2, THBS4, THOP1, THY1, TIA1, TIE1, TIGAR, TIMD4, TIMP3, TIMP4, TINAGL1, TJAP1, TLR3, TMPRSS15, TMPRSS5, TMSB10, TNC, TNFRSF10A, TNFRSF10B, TNFRSF10C, TNFRSF11A, TNFRSF11B, TNFRSF12A, TNFRSF13B, TNFRSF13C, TNFRSF14, TNFRSF19, TNFRSF1A, TNFRSF1B, TNFRSF21, TNFRSF4, TNFRSF8, TNFRSF9, TNFSF10, TNFSF11, TNFSF12, TNFSF13, TNFSF13B, TNFSF14, TNR, TNXB, TPMT, TPP1, TPPP3, TRAF2, TREM2, TREML2, TRIAP1, TRIM21, TRIM5, TSLP, TSPAN1, TXLNA, TXNDC15, TXNDC5, TXNRD1, TYMP, TYRO3, UBAC1, ULBP2, USP8, UXS1, VCAM1, VCAN, VEGFA, VEGFC, VMO1, VNN2, VPS37A, VPS53, VSIG4, VSIR, VSTM1, VTA1, VTCN1, VWA1, VWC2, VWF, WARS1, WFDC12, WFDC2, WFIKKN2, WWP2, XCL1, XG, XPNPEP2, YES1, YTHDF3, ZBTB17
Column: ACEL-24-e70014-s010.xlsx-Sheet1-Table_S7

Genes (1045): ABHD14B, ABL1, ACAN, ACE2, ACP5, ACP6, ACVRL1, ACY1, ADA, ADA2, ADAM15, ADAM22, ADAM23, ADAM8, ADAMTS13, ADAMTS15, ADAMTS8, ADGRB3, ADGRE2, ADGRE5, ADGRG1, ADGRG2, ADM, AGER, AGRN, AGRP, AGXT, AHCY, AHSP, AIFM1, AK1, AKR1C4, ALCAM, ALDH1A1, ALDH3A1, ALPP, AMBN, AMBP, AMFR, AMN, AMY2A, AMY2B, ANGPT1, ANGPT2, ANGPTL1, ANGPTL2, ANGPTL3, ANGPTL4, ANKRD54, ANPEP, ANXA10, ANXA11, ANXA3, ANXA4, AOC1, APEX1, APLP1, APOH, APOM, APP, APRT, AREG, ARG1, ARHGEF12, ARNT, ARSA, ARSB, ART3, ATOX1, ATP5IF1, ATP5PO, ATP6V1F, ATXN10, AXL, AZU1, B4GALT1, B4GAT1, BACH1, BAG6, BAIAP2, BAMBI, BANK1, BCAM, BCAN, BCL2L11, BIN2, BLMH, BLVRB, BMP4, BMP6, BOC, BPIFB1, BRK1, BSG, BST1, BTC, BTN2A1, BTN3A2, C1QA, C2, C2CD2L, C4BPB, CA1, CA11, CA12, CA13, CA14, CA2, CA3, CA4, CA5A, CA6, CA9, CALB1, CALCA, CANT1, CAPG, CARHSP1, CASP1, CASP3, CASP8, CBLIF, CC2D1A, CCL11, CCL13, CCL16, CCL17, CCL18, CCL19, CCL2, CCL20, CCL21, CCL22, CCL23, CCL24, CCL25, CCL26, CCL3, CCL4, CCL5, CCL7, CCL8, CCN1, CCN2, CCN3, CCN5, CD109, CD160, CD163, CD164, CD177, CD1C, CD200, CD200R1, CD209, CD22, CD244, CD27, CD274, CD276, CD28, CD2AP, CD300C, CD300E, CD300LF, CD300LG, CD302, CD33, CD34, CD38, CD4, CD40, CD40LG, CD46, CD48, CD5, CD55, CD58, CD6, CD63, CD69, CD70, CD74, CD79B, CD83, CD84, CD99, CD99L2, CDC27, CDCP1, CDH1, CDH15, CDH17, CDH2, CDH3, CDH5, CDH6, CDHR2, CDHR5, CDON, CDSN, CEACAM21, CEACAM5, CEACAM8, CEBPB, CELA3A, CES1, CES2, CGA, CGREF1, CHGB, CHI3L1, CHIT1, CHL1, CHMP1A, CHRDL1, CHRDL2, CIAPIN1, CKAP4, CLC, CLEC10A, CLEC11A, CLEC14A, CLEC1A, CLEC1B, CLEC4A, CLEC4D, CLEC5A, CLEC7A, CLPP, CLSTN1, CLSTN2, CLUL1, CNDP1, CNPY4, CNTN1, CNTN2, CNTN3, CNTN4, CNTN5, CNTNAP2, COL18A1, COL4A1, COL6A3, COL9A1, COLEC12, COMT, CORO1A, COX5B, CPA1, CPB1, CPE, CPM, CPPED1, CPVL, CPXM1, CR2, CRACR2A, CRADD, CREG1, CRELD2, CRH, CRHBP, CRHR1, CRIM1, CRIP2, CRISP2, CRKL, CRLF1, CRNN, CRTAC1, CSF2RA, CSF3, CST5, CST6, CST7, CSTB, CTRB1, CTRC, CTSB, CTSC, CTSD, CTSF, CTSH, CTSL, CTSO, CTSS, CTSV, CX3CL1, CXADR, CXCL1, CXCL10, CXCL11, CXCL16, CXCL17, CXCL3, CXCL6, CXCL8, CXCL9, DAB2, DAG1, DARS1, DBI, DBNL, DCBLD2, DCN, DCTN6, DCTPP1, DCXR, DDAH1, DDC, DDR1, DECR1, DFFA, DIABLO, DKK1, DKK3, DKK4, DLK1, DLL1, DNAJA2, DNAJB1, DNER, DNMBP, DNPH1, DPEP1, DPEP2, DPP10, DPP6, DPP7, DPT, DPY30, DRAXIN, DRG2, DSC2, DSG2, DSG4, ECE1, EDA2R, EDAR, EDIL3, EFEMP1, EFNA1, EFNA4, EGF, EGLN1, EIF4EBP1, ELOA, ENG, ENO1, ENPP2, ENPP5, ENPP7, ENTPD2, ENTPD5, EPCAM, EPHA1, EPHA10, EPHA2, EPHB4, EPHB6, ERBB2, ERBB3, ERBB4, EREG, ESAM, ESM1, EZR, F11R, F2R, F3, F9, FABP1, FABP2, FABP4, FABP5, FABP9, FADD, FAM3B, FAM3C, FAS, FASLG, FBP1, FCAR, FCER2, FCN2, FCRL1, FCRL3, FCRL6, FETUB, FGF19, FGF5, FGFBP1, FGFR2, FGR, FHIT, FIS1, FKBP1B, FKBP4, FKBP5, FLRT2, FLT1, FLT3, FLT3LG, FLT4, FOLR1, FOLR2, FOLR3, FOSB, FOXO3, FRZB, FST, FSTL3, FUCA1, FURIN, FUS, FUT8, FXN, FXYD5, FYB1, GAL, GALNT2, GALNT3, GBP4, GCNT1, GDF15, GDNF, GFER, GFRA1, GFRA2, GFRA3, GGH, GGT1, GGT5, GH1, GLO1, GLOD4, GLRX, GNLY, GOLM2, GP1BA, GP2, GP6, GPA33, GPC1, GPC5, GPNMB, GPR37, GRAP2, GRPEL1, GSAP, GSTA1, GSTA3, GSTP1, GUCA2A, GUSB, GZMA, GZMB, GZMH, HARS1, HAVCR1, HAVCR2, HBEGF, HCLS1, HDGF, HEBP1, HEXIM1, HGF, HMOX1, HMOX2, HNMT, HNRNPK, HPGDS, HS3ST3B1, HSPA1A, HSPB1, HYAL1, HYOU1, ICAM1, ICAM2, ICAM4, ICAM5, IDUA, IFNGR1, IFNGR2, IFNLR1, IGF1R, IGF2R, IGFBP1, IGFBP3, IGFBP4, IGFBP7, IGFBPL1, IGSF3, IL10RB, IL12B, IL12RB1, IL13, IL13RA1, IL15, IL15RA, IL17A, IL17RA, IL17RB, IL18, IL18R1, IL18RAP, IL19, IL1A, IL1B, IL1R1, IL1R2, IL1RAP, IL1RN, IL20RA, IL2RA, IL32, IL33R, IL34, IL36R, IL3RA, IL4R, IL5RA, IL6, IL6ST, IL7, IL7R, ING1, INHBC, INPPL1, IQGAP2, IRAG2, IRAK1, ISLR2, ITGA11, ITGA6, ITGAM, ITGAV, ITGB1BP1, ITGB2, ITGB6, ITGB7, ITIH3, IVD, JAM2, KAZALD1, KDR, KEL, KIFBP, KIR2DL3, KIR3DL1, KIRREL2, KIT, KITLG, KLK1, KLK10, KLK11, KLK13, KLK14, KLK4, KLK6, KLK8, KLRB1, KLRD1, KRT18, KRT19, KRT5, KYAT1, KYNU, L1CAM, LAIR1, LAIR2, LAMA4, LAMP2, LAMP3, LAT, LAT2, LAYN, LBP, LBR, LCN2, LDLR, LEFTY2, LEP, LEPR, LGALS1, LGALS3, LGALS4, LGALS8, LGALS9, LGMN, LHB, LHPP, LIF, LIFR, LILRA2, LILRA5, LILRB1, LILRB2, LILRB4, LILRB5, LPCAT2, LPL, LPO, LRIG1, LRP11, LRPAP1, LRRC25, LSM1, LSP1, LTBP2, LTBP3, LTBR, LXN, LY6D, LY75, LY9, LYAR, LYN, MAD1L1, MAEA, MAGED1, MANF, MANSC1, MAP2K6, MAPK9, MARCO, MATN2, MATN3, MAVS, MAX, MB, MCFD2, MDGA1, MDK, MEGF9, MEP1B, MEPE, MERTK, MESD, MET, METAP1D, METAP2, MFAP3, MFAP5, MFGE8, MGLL, MGMT, MIA, MIF, MILR1, MITD1, MLN, MME, MMP1, MMP10, MMP12, MMP3, MMP7, MMP8, MMP9, MNDA, MOG, MPIG6B, MPO, MSLN, MSMB, MSR1, MSRA, MTPN, MUC13, NAAA, NADK, NBL1, NBN, NCAM1, NCAM2, NCF2, NCR1, NCS1, NDRG1, NDUFS6, NECTIN2, NECTIN4, NELL1, NID1, NID2, NINJ1, NME3, NMNAT1, NOMO1, NOS1, NOTCH1, NOTCH3, NPDC1, NPM1, NPPC, NPTXR, NPY, NRCAM, NRP1, NRP2, NT5E, NTRK2, NTRK3, NUB1, NUCB2, NUDC, NUDT5, OBP2B, ODAM, OGFR, OGN, OMD, OMG, OSCAR, OSM, OSMR, OXT, P4HB, PADI2, PADI4, PAEP, PAG1, PAK4, PAM, PAMR1, PARK7, PCDH1, PCDH17, PCOLCE, PCSK9, PDCD1, PDCD1LG2, PDCD5, PDCD6, PDGFA, PDGFB, PDGFRB, PDLIM7, PEAR1, PEBP1, PECAM1, PFDN2, PFKFB2, PGF, PGLYRP1, PHOSPHO1, PI3, PIGR, PIK3AP1, PIK3IP1, PILRA, PILRB, PKLR, PLA2G10, PLA2G15, PLA2G1B, PLA2G2A, PLAT, PLAU, PLAUR, PLIN3, PLPBP, PLTP, PLXDC1, PLXNB2, PLXNB3, PM20D1, PNLIPRP2, PODXL, PODXL2, POLR2F, PON3, PPCDC, PPIB, PPP1R12A, PPP1R2, PPP3R1, PPY, PRCP, PRDX1, PRDX3, PRDX5, PRDX6, PRELP, PRL, PROC, PRSS2, PRSS27, PRSS8, PRTG, PRTN3, PSG1, PSIP1, PSME1, PSME2, PSMG3, PSPN, PTH1R, PTN, PTPN1, PTPN6, PTPRF, PTPRM, PTPRN2, PTS, PVALB, PVR, QDPR, QPCT, RAB6A, RARRES1, RARRES2, RBKS, RBP2, RBP5, REG1B, REG3A, REG4, RELT, REN, RET, RETN, RGMA, RGMB, RHOC, RNASE3, ROBO1, ROBO2, ROR1, RP2, RRM2B, RSPO1, RSPO3, RTBDN, RTN4R, RWDD1, S100A11, S100A12, S100A16, S100A4, S100P, SAMD9L, SCAMP3, SCARA5, SCARB1, SCARB2, SCARF1, SCARF2, SCG2, SCG3, SCGB1A1, SCGB3A2, SCP2, SCRN1, SDC1, SDC4, SELE, SELPLG, SEMA3F, SEMA4C, SEMA7A, SERPINA11, SERPINA12, SERPINB1, SERPINB5, SERPINB6, SERPINB8, SERPINB9, SERPINE1, SEZ6L, SFRP1, SHMT1, SIAE, SIGLEC1, SIGLEC10, SIGLEC5, SIGLEC6, SIGLEC7, SIGLEC9, SIRPA, SIRPB1, SIRT2, SIRT5, SIT1, SKAP1, SKAP2, SLAMF6, SLAMF7, SLAMF8, SLC39A14, SLC39A5, SLIT2, SMOC2, SMPD1, SMPDL3A, SNAP23, SNAP29, SNCG, SNX9, SOD1, SOD2, SORCS2, SORD, SORT1, SOST, SPARC, SPARCL1, SPINK1, SPINK5, SPINK6, SPINT2, SPOCK1, SPON1, SPON2, SPP1, SPRY2, SRC, SRP14, SSB, SSC4D, SSC5D, ST3GAL1, ST6GAL1, STAMBP, STAT5B, STC1, STC2, STIP1, STK11, STK24, STX6, STX8, SULT1A1, SUMF2, SUSD1, SUSD2, TAFA5, TCL1A, TCL1B, TCN2, TDRKH, TEK, TFF1, TFF2, TFF3, TFPI2, TFRC, TGFA, TGFB1, TGFBI, TGFBR2, TGFBR3, TGM2, THBD, THBS2, THBS4, THOP1, THY1, TIA1, TIE1, TIGAR, TIMD4, TIMP3, TIMP4, TINAGL1, TJAP1, TLR3, TMPRSS15, TMPRSS5, TMSB10, TNC, TNFRSF10A, TNFRSF10B, TNFRSF10C, TNFRSF11A, TNFRSF11B, TNFRSF12A, TNFRSF13B, TNFRSF13C, TNFRSF14, TNFRSF19, TNFRSF1A, TNFRSF1B, TNFRSF21, TNFRSF4, TNFRSF8, TNFRSF9, TNFSF10, TNFSF11, TNFSF12, TNFSF13, TNFSF13B, TNFSF14, TNR, TNXB, TPMT, TPP1, TPPP3, TRAF2, TREM2, TREML2, TRIAP1, TRIM21, TRIM5, TSLP, TSPAN1, TXLNA, TXNDC15, TXNDC5, TXNRD1, TYMP, TYRO3, UBAC1, ULBP2, USP8, UXS1, VCAM1, VCAN, VEGFA, VEGFC, VMO1, VNN2, VPS37A, VPS53, VSIG4, VSIR, VSTM1, VTA1, VTCN1, VWA1, VWC2, VWF, WARS1, WFDC12, WFDC2, WFIKKN2, WWP2, XCL1, XG, XPNPEP2, YES1, YTHDF3, ZBTB17
Column: ACEL-24-e70014-s017.xlsx-Urine_Visit1_Regd_1055_Cystatin-Table_S8

Genes (46): ADAM23, ADGRG2, AGRP, AMBP, ANGPTL1, BOC, CA1, CCN5, CDHR2, CHIT1, CHRDL1, CLEC4D, CNTN5, CNTNAP2, CX3CL1, DKK4, DSG4, EDA2R, FABP4, FBP1, FOLR2, GFRA3, GP1BA, IL32, IL4R, KDR, KIT, KLK4, LAIR1, MB, MEGF9, MLN, MSR1, OGN, PEAR1, PODXL2, POLR2F, PPY, RGMA, SCGB1A1, TAFA5, TNFRSF13B, TNFRSF21, TNFRSF9, TSPAN1, VWC2
Column: ACEL-24-e70014-s004.xlsx-Sheet1-Unnamed_0

Genes (48): ABCE1, ACADSB, ALDH6A1, APCS, ASAH1, BCL2L13, D2HGDH, DBT, DNAJB5, EEF1B2, FBL, FBLN5, FHL3, FLNC, GGCT, GLRX3, HCCS, HNRNPA3, HNRNPD, HNRNPU, HNRNPUL2, HSPB1, HTATSF1, LRRC47, MAP2K3, MAPRE3, METAP2, MUSTN1, MYBPH, NPM1, NUCLEOLIN, OXCT1, PLEKHF1, PRPF19, PSAP, SCARB2, SKIC8, SORD, SRSF3, SSB, SSPN, TPP1, TPPP, TRPT1, UBQLN4, UBR3, WDR77, XRCC6
Column: ACEL-24-e70014-s008.xlsx-Sheet1-Unnamed_12

Genes (75): ADAM23, AMBN, AMBP, ANGPTL1, BTC, CA1, CA4, CALCA, CCN5, CD244, CD274, CD276, CD34, CD99, CDHR2, CDSN, CHIT1, CLC, CLEC4D, CNTNAP2, COLEC12, CPA1, CRTAC1, CTSD, DCN, DKK4, DPEP1, DSG4, EDA2R, ENPP5, FABP4, FCER2, FHIT, FKBP4, GFRA3, GSTA1, IL6, IL6ST, IL7R, IRAG2, ITGB6, KAZALD1, LAIR1, LIF, LIFR, MEGF9, MLN, NUDC, OGN, OMD, PAEP, PAMR1, PDCD1LG2, PI3, PODXL, PPP1R12A, PPY, REG3A, RGMA, RSPO1, SCARF2, SDC1, SERPINA12, SPP1, TCL1A, TIMD4, TNFRSF10B, TNFRSF13C, TNFRSF21, TNFRSF8, TNFRSF9, TNFSF13, TNR, TSPAN1, VCAM1
Column: ACEL-24-e70014-s008.xlsx-Sheet1-Unnamed_24

Genes (6): AGER, CD99L2, IL1A, MEPE, MFGE8, SDC1
Column: ACEL-24-e70014-s011.xlsx-Sheet1-Unnamed_1

Genes (24): BTC, CD276, CD99, CDSN, COLEC12, CRTAC1, DCN, DPEP1, ENPP5, GSTA1, IL6, IRAG2, NUDC, PAEP, PAMR1, PPP1R12A, RSPO1, SCARF2, SERPINA12, SPP1, TIMD4, TNFRSF10B, TNFSF13, VCAM1
Column: ACEL-24-e70014-s011.xlsx-Sheet1-Unnamed_2

Genes (7): AMBN, CHRDL1, IL6, IRAG2, MCFD2, SPP1, TYRO3
Column: ACEL-24-e70014-s019.xlsx-Sheet1-Unnamed_2

Genes (197): ABCA8, ABI1, ACSL1, ACSL6, ADIPOQ, AGPAT3, AIMP1, ALG5, AMBP, ANK3, ANP32A, ANXA7, AOC3, APEX1, APOO, ARCN1, ARL6IP5, ASB11, ASPSCR1, ATL3, ATP1A1, CA4, CACNA1S, CACNA2D1, CALR, CALU, CAMK2B, CAMK2D, CAV3, CAVIN1, CCDC47, CD55, CDC42, CDC50A, CDS2, CERT1, CES1, CES2, CHERP, CKAP4, COL12A1, COL15A1, COL18A1, COL1A1, COL1A2, COL2A1, COL3A1, COL4A1, COL4A2, COL6A1, COL6A2, COL6A3, COPE, COPG1, COPG2, CTSZ, CYB5A, CYB5R3, DAG1, DNAJA1, DNAJB11, DNAJB12, DNAJC3, DPM1, EGFR, EHD4, ELAVL1, EMD, EPHX1, EPM2A, EPM2AIP1, ERAP1, ERGIC1, ERLEC1, ERO1A, ESYT1, ESYT2, FAAH, FBN1, FITM1, GABARAPL2, GANAB, GHDC, GLUL, H6PD, HLA-DRA, HLA-DRB1, HMGB1, HMOX1, HNRNPR, HTT, JPH1, JSRP1, KLHL41, LAMB1, LAMB2, LAMC1, LARS1, LNPK, LRPAP1, LYPLA1, MANF, MAPK1, MAPK3, MBOAT7, MESD, MFGE8, MLEC, MYDGF, MYO18A, MYOC, NENF, NOL3, NPC2, NSDHL, NUP210, OSBP, P4HB, PACS2, PANX1, PARK7, PDCD6IP, PDIA3, PDIA4, PDIA6, PGRMC1, PGRMC2, PITPNB, PLD3, PLIN1, POGLUT3, POMP, PPIB, PTGIS, PYCARD, RAB10, RAB1B, RER1, RETREG3, RNASET2, RPL13, RPL18, RPL21, RPL27A, RPL34, RPL4, RPL5, RPL6, RPN1, RPS23, RPS24, RPS26, RPS3A, RRBP1, RRS1, RTCB, RYR1, RYR3, SCARB2, SDCBP, SEC22B, SEC31A, SELENOS, SET, SGCD, SLC27A4, SMPD4, SPARCL1, SRL, SRP72, STAU2, STT3A, STT3B, TFG, THBS4, TKT, TMED5, TMEM43, TMT1A, TMX1, TMX2, TMX3, TNC, TOR1AIP2, TOR1B, TPD52, TRAF2, TRIP11, TSN, TXNDC12, TXNDC5, UBQLN4, UBXN1, UFD1, USO1, VWF, ZMPSTE24
Column: ACEL-24-e70014-s019.xlsx-Sheet1-Unnamed_3

Genes (9): CD164, CD34, CTSD, DCN, IRAG2, LYN, OGN, OMD, SDC1
Column: ACEL-24-e70014-s012.xlsx-Sheet1-Unnamed_2

Genes (86): ADA, AHNAK, ANK3, ANXA11, ANXA2, AP1M1, AP2A2, AP2M1, AP3M1, ARL8B, ASAH1, ATP6V0D1, BGN, BORCS7, CALR, CAP1, CCZ1B, CDC50A, CHID1, CHMP3, CKAP4, CLTA, CLTC, COL6A1, CPNE1, CPNE3, CPPED1, CTSB, CTSZ, CYB5R3, DCN, DNAJC3, EEF1A1, EEF1A2, EPDR1, FMOD, GDI2, GGH, GNAI3, GNB2, GPC4, HEXA, HEXB, HLA-DRA, HLA-DRB1, HSPA8, LAMP1, LAMTOR1, LAMTOR2, LARS1, LNPEP, LRP1, LUM, M6PR, MAPK1, NBR1, NPC2, OGN, PIGR, PLD3, PLEKHF1, PON2, PPT1, PSAP, PTGES2, PYCARD, RAB12, RNASET2, RPTOR, SCARB2, SDCBP, SERPINB1, SIAE, SLC44A2, SNAP23, SNX6, STX7, TINAGL1, TMEM106B, TOLLIP, TPP1, TUBB, TXNDC5, UBXN6, VAT1, VPS26A
Column: ACEL-24-e70014-s012.xlsx-Sheet1-Unnamed_3

Paper: PMC12151885 (part 2 of 2)
